Gene lists read by software from the paper's tables and supplementary files (Rummagene). Names were converted to human gene symbols, whatever the organism studied; row order is not kept.

Genes (391): YWHAE, ANXA1, NDUFS3, STOM, COPS2, ITCH, MAP1B, AGRN, USP9X, VPS33B, PCNX3, DCD, TLR4, SACM1L, SYT12, LTF, TGM1, HNRNPA1, PRPF8, ASS1, GSTA1, SEC23A, KIF14, RPS9, TF, BGN, PLTP, ACTN1, H2AX, CKMT2, MYH1, MYL3, GBP1, SON, H2AC11, RTN4, ANO1, OLFML3, ZMIZ1, DNAJC21, UBE2NL, COL1A2, H1-0, ASPH, CTSD, TRNAU1AP, RCC1, SERPINB3, KRT14, CACUL1, DMD, S100A10, EMD, CKB, PKM, TRIM11, PGAM1, MYH3, REST, RNF180, ACO1, FLNB, KRT19, LGALS3BP, HMGA2, TRIM21, ANXA2, AHCY, NCCRP1, CEP162, ALDOA, THG1L, AHSG, MYL12B, BRF1, TNNT1, APOD, PGD, YY1AP1, GOT1, EWSR1, DSG1, NPM1, ZNF394, RPS3, ACTB, IRS4, COL6A1, TUBB, NUB1, EEF2, THOC1, DOCK10, SPP1, ACTN2, KRT81, MYH14, LRRCC1, NSFL1C, TPM1, TENM3, H2BC1, CSTA, DSP, FSTL1, GLUD1, AMFR, LGALS7, TSGA10, SYCP1, SUPT16H, QPCT, ANK3, CDSN, LDHB, RPA2, PUS3, ACTN3, C3, EPPK1, SRP72, CKAP2, S100A9, YWHAZ, MYH6, FABP5, PPFIA2, DDX60L, CHMP1A, PYGM, TAF15, ZBTB7B, ACTA1, C16orf78, CDC37, CPS1, CAMK1, NEIL2, IDH3G, RPL22, ATAD3B, CLCF1, RNF31, ITIH2, NCOR2, NAA15, ABCG1, SNRNP200, KRT16, BEX3, GTF2A1, HBE1, TTYH2, ELAC2, DCN, MYOT, USP24, UBC, HRNR, EPHX1, PYGL, S100A7, NOP9, KRT9, HBB, RFC3, SLC12A4, STK4, IP6K2, TTN, TCF12, RAE1, ENO3, PHC2, DERL1, DAD1, SCGB1A1, SLC9B2, ABITRAM, SYDE1, POF1B, KRT6C, UBR4, HSPA8, ABCG4, NID2, CANX, BRCA2, ZNF713, RANBP1, KRT13, LMNA, GRAMD1C, FLG2, DDX5, CDC42BPG, NFIB, CASP14, M6PR, SPTAN1, JUP, PPA2, ZNF84, DUSP12, KRT5, RABGAP1, AIF1L, HNRNPAB, TUT7, HDGF, ZC3H15, GATM, PCOLCE, NUP98, MKRN1, GNS, P4HB, CTNNBL1, KRT8, TPM2, FIBP, VCP, NUCKS1, HNRNPUL2, MLX, HNRNPK, RECQL5, DPH2, HSP90AA1, KRT80, CAT, ETV3, TPM3, DSC1, GAPDH, PSMD4, RPN1, ACTA2, ECM1, COX20, RPSA, DBI, LYZ, HBA1, SHMT1, HSP90B1, ZCCHC8, PTMA, RAN, DLG5, SLC25A3, RPS27L, SLC39A7, ALB, ADAM17, TNNT3, MLF1, IPO9, COL4A2, MYH8, ZWINT, NT5C1B, HMGCS2, TRPC3, DPF2, SUGP1, CHD3, IPO4, COL1A1, G6PD, CHCHD4, MAP1S, HYDIN, CKM, KRT78, KRT85, PARP1, USP28, MYL1, TUBA1C, FBN2, ASAP2, MTHFD1, CALML5, LPIN1, RNF146, HERC6, ACTN4, KRT6A, KRT10, MYH7, PARPBP, PRSS1, AKAP11, PARP8, ACAP2, EIF5, ARMCX5, PEX11B, HSPA6, PGM1, KRT1, SCOC, COL6A2, MYH2, KNTC1, FHL1, OSER1, HPD, AZGP1, LUM, SHROOM3, APOE, PIP, ALDOC, TNNI1, ACLY, PPP3R1, MYH9, CLTC, KRT17, TTLL4, ARL6IP4, HSP90AB1, EEF1A2, PA2G4, LDHA, TMSB4X, ZRANB2, ATP5F1B, TP53BP1, HDLBP, KEAP1, SMIM24, RRAGA, NES, AGR2, SND1, KRT2, PC, TNN, PAXX, PLEC, HSPA5, MOB2, IQGAP2, IGLL5, ARHGDIA, PXYLP1, SPRR2G, MYBPC1, GLS, CREB5, SYNE1, YBX1, MED9, PTMS, FN1, SYNJ2BP, BEGAIN, ABRACL, PABPC1, KRT74, MYH11, SNX14, PNPLA6, SFN, FGG, GRN, FBLN1, SLC38A12, VIM, TUBA1B, MT1G, AP2A2, KPRP, EIF4A2, RPN2, PGRMC1, ALDH1A1, PRKAR2A, HSPB1, S100A8, H4C1, CZIB, ENO1, ANXA6, STK36, HMGA1, PIP5K1A, VPS13D
Column: 41416_2018_135_MOESM2_ESM.xlsx-1_Ct-agrin_identified_proteins-Gene_name
Caption: the immunoprecipitation experiments, proteins bound to secreted agrin complex were identified by mass spectrometry. **1**  Supplementary dataset 1

Genes (46): CCDC8, NDRG1, HDAC5, ESR1, GABARAPL1, LRRK2, STK4, VCP, CDK2, DUX4, OBSL1, IKBKE, RPA1, GRB2, ARRB2, MDM2, YWHAZ, CUL3, SUMO3, PPID, PSMD8, FN1, MAP1LC3B, RELA, MAD2L1, CUL2, CUL1, VCAM1, SUMO1, UBC, COPS5, PAN2, ARRB1, MAP1LC3A, MAPK13, RIPK3, GABARAP, JUN, ITGA4, GABARAPL2, STAU1, MCM2, SUMO2, CUL5, ATF2, FBXO6
Column: 41416_2018_135_MOESM2_ESM.xlsx-3_CHATapp_and_Cbio_portal-Gene
Caption: the immunoprecipitation experiments, proteins bound to secreted agrin complex were identified by mass spectrometry. **1**  Supplementary dataset 1

Genes (70): PGM1, EIF4A2, NSFL1C, EIF5, TPM2, EEF2, LDHA, YWHAE, ALDOC, HNRNPK, PRPF8, PGAM1, PKM, MYH3, TTN, HSPA8, HDGF, EMD, EEF1A2, HSPB1, SNRNP200, PC, ACTN2, VCP, ZWINT, FN1, TUBB, CTNNBL1, CLTC, IPO4, CANX, MAP1B, SND1, RPN1, ACTA1, ENO3, HSP90AB1, RPS27L, GLS, PA2G4, RPS3, CKB, ZRANB2, RPL22, MYH7, MYL12B, FHL1, HNRNPA1, PABPC1, TPM3, PARP1, NPM1, ENO1, DDX5, HMGA1, HNRNPUL2, ACTN4, SRP72, SUPT16H, CDC37, TNNT1, STK4, ACTN1, ZC3H15, SPTAN1, HNRNPAB, EWSR1, TNNI1, HDLBP, CKMT2
Column: 41416_2018_135_MOESM2_ESM.xlsx-3_CHATapp_and_Cbio_portal-Gene_1
Caption: the immunoprecipitation experiments, proteins bound to secreted agrin complex were identified by mass spectrometry. **1**  Supplementary dataset 1

Genes (10): STAU1, PABPC1, CUL1, RPN1, TTN, NDRG1, YWHAZ, CUL5, EIF4A2, AGRN
Column: 41416_2018_135_MOESM2_ESM.xlsx-4_PAZAR_database-Gene_name; 41416_2018_135_MOESM2_ESM.xlsx-4_PAZAR_database-Ensembl_gene
Caption: the immunoprecipitation experiments, proteins bound to secreted agrin complex were identified by mass spectrometry. **1**  Supplementary dataset 1

Genes (12): EIF4A2, STAU1, CUL1, CDH1, AGRN, RPN1, TTN, VIM, NDRG1, PABPC1, YWHAZ, CUL5
Column: 41416_2018_135_MOESM1_ESM.docx-4-Gene
Caption: Talca and University of Campinas. The information of patients is provided in Supplementary Table **S1**  Supplementary file

Paper: PMC6008410
